Paper: PMC13789670
Gene lists read by software from the paper's tables and supplementary files (Rummagene). Names were converted to human gene symbols, whatever the organism studied; row order is not kept.

Column: Table1.docx-0-Gene; Table1.docx-1-Gene
Genes (39): SGPP2 GFI1 CD5 CCL8 IL1R1 CCL20 CXCL9 CXCL11 MS4A1 CCR5 IL1R2 CCL5 PDCD1 CXCL13 SDC1 IRF4 CXCL8 CD4 SH2D1A CCL4 CSF2 IL10 CCL21 CD200 CCL2 CD40 STAT5A CCL19 CD38 CCL3 TRAF6 IGSF6 CCL18 FBLN7 IL2RA ICOS TNFRSF17 CXCR3 TIGIT

Column: Table1.docx-4-Gene
Genes (10): LAG3 IDO1 CD27 ICOS CD274 PDCD1 BTLA CTLA4 CD40 CD48
